Paper: PMC8024384
Gene lists read by software from the paper's tables and supplementary files (Rummagene). Names were converted to human gene symbols, whatever the organism studied; row order is not kept.

Column: 41419_2021_3595_MOESM2_ESM.xlsx-工作表1-Supplementary_table_1_Human_primers_used_for_qPCR_analysis
Caption: Kit (Life Technologies, Carlsbad, CA, USA) according to the manufacturer’s instructions. For reverse transcription, **1**  supplementary table 1
Genes (30): MSH2, POLD1, POLE, CDC25A, MSH6, CDC7, POLA1, CDC45, PTTG1, POLA2, BRCA1, CCNA2, WEE1, CDKN2C, E2F1, POLD3, CDC25C, MCM7, PCNA, CHEK1, MLH1, BUB1, AURKA, MCM3, SOCS2, MCM5, ORC1, MCM2, E2F2, POLE2
